Paper: PMC11655580
Source: Rummagene, which extracts columns of genes from supplementary tables. Genes are given as human symbols even where the study used another organism, and not in the table's order.

Column: 10911_2024_9573_MOESM2_ESM.docx-0-E2F7
Genes (22): ATF3, BCL11A, CARHSP1, CBFB, DBP, E2F2, FOSL1, FOXO4, HMGB2, IRF4, KLF2, L3MBTL1, MIS18BP1, NFKB1, NFKB2, SFPQ, SLC2A4RG, SOX8, TCF3, TFAM, TGIF2, ZBTB14
